Gene lists read by software from the paper's tables and supplementary files (Rummagene). Names were converted to human gene symbols, whatever the organism studied; row order is not kept.

Genes (16): CCL2, ESR1, BCL2, CD44, MAPK8, CASP3, GSK3B, IGF1R, CAV1, SPP1, TNFSF10, PIK3CG, CXCR4, MYC, TIMP1, MMP2
Column: oncotarget-07-63937.nxml--Gene
Caption: screened the most relevant genes associated with these keywords. Gene-gene interaction network of these **3**  The key differentially expressed genes between CLM and primary CRCBCL2MAPK8MMP2PIK3CGCD44CXCR4IGF1RMYCCASP3CAV1ESR1SPP1TIMP1TNFSF10CCL2GSK3B

Paper: PMC5325415
